Paper: PMC10245570 (part 3 of 5)
Source: Rummagene, which extracts columns of genes from supplementary tables. Genes are given as human symbols even where the study used another organism, and not in the table's order.

Column: media-2.xlsx-ORF8_RNA_vs_Scr_8H-Gene
Caption: and thus was comprised of proteins with a t-test statistic of >2.78 (Figure 2A, **Supplementary Table 2**)
Genes (2000): RPS21, MAL2, POLDIP3, TCAF1, XRCC5, EEA1, CALR, LONP1, NUTF2, PFDN1, SACK1H, CTSD, KHSRP, RTN4, BTF3, ARG1, CS, H1-5, PIGR, ARPC5, AZGP1, RPL9, VPS4A, NIT2, PTBP3, PFN1, VIL1, RPL37A, HMOX1, TPRG1, CRYAB, ECM1, APOBEC3F, TMX1, SACM1L, ANXA5, KLK7, FUBP3, IPO7, PAFAH1B2, PFDN2, MACF1, S100A14, SBSN, NME2, GEMIN4, PPFIA4, ANP32E, FADS2, RCN2, SERPINA12, CWC15, HLA-DRA, ANXA1, HECTD1, PATL1, MYH9, MTHFD1, DRG1, GSTO1, PAWR, DERL1, EIF4G2, KRT6B, PABPC1L2A, TUBB8B, PUS1, KRT80, BPIFB2, RAB1B, TMSB10, TOMM40, SSBP1, PRMT1, G6PD, MAP1S, EBP, TMEM39A, MYH4, SYMPK, CTSB, KRT85, RFT1, HSPA9, MT-ATP6, DPYSL2, KRT75, LPP, PDLIM7, PLS3, H1-4, HAT1, DDX39B, KRT13, IQGAP1, TFAM, EPS15L1, NCAPD2, PIGU, RPS7, RBM3, NUP35, IGF2BP3, HNRNPF, EIF3K, ANXA7, YIPF5, ASPH, NUP107, TUBA1C, IARS2, WBP11, VCL, DDX39A, TOP3B, TOP3A, SEC11A, OTUD4, TANGO6, EIF3D, EIF2S1, LARP4, PSMA4, CRISP3, AGPS, MT-ND5, ALDH3A2, RPL13A, GDI2, DNM2, IMPDH2, AIMP2, EIF3B, TBK1, EXOSC9, HNRNPDL, NQO1, TAX1BP1, RAB3GAP1, AARS1, GBF1, GPD2, SRI, PDCD5, NCKAP5L, RPN2, SLC16A1, SLC1A5, TMED4, RHBDD2, EIF3H, CCT4, HSD17B10, ACAT1, RNASE7, ZW10, SF3B4, MSI2, PLIN2, NOP2, BLOC1S2, PCNA, LBR, SF3B6, HNRNPA3, KPNA3, EVX2, NEDD4L, AMY1A, KPNB1, MED14, RPL27A, YARS1, PTBP1, PFKM, LDHA, KRT77, KRT27, LAP3, PEG10, PLAA, TFG, POR, GARS1, PON2, UBE2O, RNH1, IPO4, EIF4H, PYM1, RPS2, FKBP3, KPNA6, PRR4, DHX30, S100A7, KRT78, RAB3A, KPNA2, DAD1, UQCRC1, SPATS2L, ARL1, EIF5A, SPRR1B, YOD1, RAB43, DHH, PDXDC1, CLU, MLEC, HNRNPA0, LRRC40, YTHDF2, CSE1L, YTHDC2, TMEM106B, CAGE1, NDRG2, CAPN1, CNOT2, ACAA1, ATP2B1, PC, RAB32, COPZ1, COL1A2, RPS6, NUDT5, NEDD8, ACTR1A, SPTBN1, SLC16A3, AGMO, PRDX5, NFX1, RBM12B, RAB13, XRN1, LYZ, GGH, FASTKD4, PGAM1, PSMA2, COPG2, HSP90AB1, KRT72, KRT8, OXSR1, ELP3, NUP210, NDUFS1, PEBP1, U2AF2, BPIFB1, PUF60, LORICRIN, KIF2A, TGM5, TTF2, EIF4A1, ALB, ANXA6, SMR3B, TSFM, SURF4, RAD50, HDAC2, YTHDC1, GNB2, ARHGAP1, ALDH7A1, CTSH, P4HB, NXF1, SLC3A2, RPL10, PMPCB, MCM4, SF3B3, OSBP, S100A2, CSTF1, DHX15, DYNLRB1, DECR1, PSMD10, CMIP, MYL6, MMS19, ALAD, QARS1, MAOB, AHCYL1, TXLNA, HNRNPUL2, ACACA, TMEM147, CHERP, LDHC, LARS1, EEF1A1, JCHAIN, CDSN, VDAC3, LCP1, AKAP1, PTK2, WDR35, GOT1, CDH16, ATXN2L, AP2B1, RPS19, KRT81, HGS, MGST2, RASAL3, PSMB2, USP24, G6PC3, TRIM29, SUGT1, SMG7, FNDC3B, KIF21A, SRP9, ZNF207, TUBB6, SPRR2F, SFN, AIG1, TWNK, ARHGDIA, RPS23, SF1, MAGOH, ARF4, ETF1, CPNE3, CLINT1, EIF4A3, CTPS1, PSMB6, CORO1B, UBE2M, HARS1, CAPZB, VDAC1, CKM, NDC1, NCAPG, CKB, LSM6, KIF5B, MAST4, LUC7L, SFPQ, SLC25A6, FARSB, COL6A3, TKT, LAMB4, GALK1, RPL15, CSRP1, RPL36A, DYNC1LI1, UBE2V1, BRIX1, EEF2, LSM14B, TRIM71, RPL28, HNMT, SARNP, TMEM167A, SMG8, TMED9, PDIA4, ECHS1, SRP72, U2AF1L4, KRT82, CNOT3, LIMD1, BUB3, SEC13, COMT, PIP, WNK1, RPS12, SLC25A10, TRAM1, AAMP, WTAP, ALKBH8, PSMD1, CSTF2, GMFB, CAPRIN1, MAGEB2, RPS29, SEC61B, LUC7L2, FSCN1, GSPT1, NUP93, TUT7, ADSL, CHORDC1, CAND1, HSD17B11, RNMT, MARS1, ALDH18A1, FARSA, PMPCA, RAB8B, UCHL1, BOLA3, NSF, CTSC, EPS8L2, NOP56, TPI1, ALOX15B, FABP1, ZNF326, SRSF7, AP3D1, CASP14, NUBPL, IDE, MYH10, CST5, SNRPD3, CPA4, MCCC2, DDX18, ZC3HAV1, TPP2, RBMX, KRT36, SCAF4, CST4, TCERG1, PSMA6, VKORC1L1, PSMC2, YLPM1, ALYREF, GFPT1, LSM4, GSS, CLUH, RPS28, UAP1L1, CDC42, THOC2, FADS1, SERPINA1, SLC7A5, EWSR1, PTPN1, GLOD4, BPNT1, NCAPH, TMEM165, CCT6A, ACTC1, KRT14, NIN, SMC4, CANX, SSB, DSC1, H1-2, PRPF38A, RAC1, SKIC3, TPM3, GDPD3, CALML3, CDK2, MATR3, XYLB, TBL2, PSMB5, CEP170, TMEM214, MT-ND4, COPS3, BSG, LYPLA1, SERPINB5, RPL5, COPB1, LGALSL, SH3GL1, SPRR2D, ECI1, KRT84, SRRM2, CNOT9, PSMB4, EIF5B, NLE1, ACAT2, BOLA2, KIF7, PLD3, RANBP1, SMC3, IPO5, ALDH9A1, COX5A, ATP6V0D1, MCM3, U2SURP, NIPSNAP1, CAP1, CATSPERD, AKR1C3, PMVK, IL36G, CIT, EIF2S3, EIF2S2, ATIC, LSM5, APEX1, PRKD3, RSL1D1, NPM1, TRIP10, LMNB1, HSDL2, CARHSP1, PSMD8, UBAP2, CAPZA1, WNT1, ACADM, STOM, SPRR2G, KRT10, TOP2A, NUP160, TARDBP, PCCA, HMGA1, TMEM263, KRT3, TIMM44, EIF4A2, VTA1, A2ML1, BRPF1, SUCLA2, KRT15, CFAP99, KIF1C, QPCT, COG3, VKORC1, TRMT10C, DYNC1H1, MRPL40, SRSF9, RPL10A, EIF4G1, DBI, TRANK1, CCDC158, CIAPIN1, NNT, PREP, CLTA, OPRPN, HSP90AA1, TUBA4A, HNRNPAB, CTNNA1, EIF2A, MACROH2A1, RPN1, CTNND1, UBE2K, ATP5PB, TOP1, GLUL, SPTLC1, HSPD1, DBNL, LMAN2, SEC24A, SMC1A, RAB21, ACP3, USO1, TMED10, HSPBP1, SART1, RAB10, PICALM, SOD1, C3, NUP155, SAMM50, ELOF1, TM9SF1, SSR4, PYCR2, GOT2, VAC14, EIF1, SASS6, RPAP3, TMED7, ENO1, CORO1C, ROCK1, PRDX6, SARS1, NPR2, PTPN11, ME1, GORASP2, SERPINA9, STIP1, FGB, SEC24C, RCE1, DPP3, HNRNPC, TRIM28, GLO1, SHMT2, RPL6, PTPRA, LNPK, EIF2AK2, HNRNPL, PSMD11, SF3A3, ERLIN2, SMU1, AMPD2, NUP133, ABCF1, ACTR2, UFL1, SNX2, NAP1L4, MAP3K20, PHOX2B, HMGB1, COL1A1, FASTKD2, RPS18, ATP5ME, RPL3, STAU1, DIP2B, RPL36AL, PARK7, DHRS7, ATP13A3, EIF3F, YWHAQ, PDCD11, PCMT1, RANBP2, CAMK2D, GOLGA4, YIF1B, PPP1CB, PAIP1, TUBB4B, IGLL5, CDA, AKAP8L, RAB25, STT3B, FKBP8, KRTAP3-1, TPT1, PPP2R1A, FNDC3A, OLA1, DNAJC7, ACTN1, AP1G1, OSBPL8, STMN1, PSMB1, CFAP73, SEH1L, LARP1, AP3M1, MT-CO2, SNRPB2, SNRPD1, SNRPB, PYCR1, ZG16B, LMAN1, PCBP2, COPG1, RCC1, TRIM25, PDHA1, AP1S1, SLC75A1, MCM6, VWA8, RAB1A, FUS, MYL11, C8orf33, CYB5R3, TMPPE, DEK, FIP1L1, DBN1, CCT2, STEAP4, DCP2, RPA1, HINT1, SHFL, NAA25, KRT25, AGO2, TXLNG, POF1B, KEAP1, CCT3, GSDMA, ADD1, EEF1B2, RDH12, DMKN, ACADVL, BZW2, CENPE, SRSF4, TFRC, FBLL1, IGF2BP1, RAB5C, RPS5, RPL13, S100P, CAST, PSMC4, GIPC1, FDPS, HBS1L, DDX3X, SLC37A4, ABCD3, DSP, NAPG, WARS1, KRT83, NOP58, MBOAT7, MKRN2, NUFIP2, CPSF6, GBE1, RPS16, ANXA2, ISOC1, RPL38, NDUFV2, HDAC6, EFTUD2, ESD, PKN2, PSMD3, RBBP7, PLEKHA5, TIMM13, POLDIP2, SMG6, SCGB1D2, RPL4, RBM47, ASPRV1, MEX3A, ITGAV, ZC3HAV1L, FKBP4, PCM1, IQGAP2, PPP6C, MUC5B, PSMF1, KRT39, PHB1, SEPTIN11, ARIH1, FLNA, PHGDH, KRT16, TMED2, PPHLN1, GNL1, CSTA, MTHFD1L, CCNB1, IGF2BP2, SYPL1, RPL32, EIF4G3, RHOA, CNN2, PAFAH1B1, DHX29, STAM2, COPA, RBM14, PRRC2A, RPS25, PARP9, DCTN1, GSR, HBB, USP5, MSMO1, H3C1, EIF3E, RPL11, NDUFB5, SPCS2, ASAH1, CNDP2, SRP14, KARS1, CKAP4, PSMA3, NDUFS3, SEPTIN10, ARFGAP2, DLAT, NDUFA8, GPNMB, DMRT1, ZC3H7A, PPP1R12A, SON, ATP5F1C, RPL18A, VDAC2, PARP14, CPS1, PDHB, PSMD5, ZNF638, TRMT112, AGFG2, GAPVD1, NUGGC, USP9X, ALDH2, GLS, SNRPD2, EIF3L, PCCB, TREX2, ZYX, RPL14, MRPL16, UBE2L3, HMGA2, FH, PSMB7, RPL17, SND1, SAP18, GDI1, EIF3A, CSNK1A1, HEPHL1, CRYZ, ATXN2, ECPAS, ARF5, TGM2, KRT18, GMPS, UQCRC2, FAS, PRKAR1A, COX4I1, TCHH, SUCLG1, EFL1, CSPP1, SESN2, MIF, RRP12, ARAP1, GK, PGD, PABPC1, PPA1, DSTN, TOMM34, CKMT1A, TDRD3, PRKRA, RAB27A, LRRC47, ATP5PO, NOB1, PSMD12, SNX5, COASY, ZMPSTE24, CCT7, XRCC6, GLB1, ABCF2, SCGB2A2, CDK5RAP3, CPNE2, PABPN1, RBM8A, FAF2, CYC1, LRRC15, ERGIC2, QKI, ANXA11, TXNL1, UQCR10, RSU1, ST13, STX7, PURA, FKBP11, RPS14, SLC35B2, KLHDC8A, GIGYF2, TF, PSMD14, TECR, CALB1, CBR1, TYMP, STRAP, AP2A2, NUCLEOLIN, COG2, CST3, NFXL1, MT-ND1, PARP1, CNN3, PKM, MYO1B, SEC63, PLOD1, CERS2, SNRNP200, RPS24, TUBB2A, ACP1, HNRNPU, AGFG1, ERC1, EI24, FXR2, API5, GOLT1B, CSTF3, SMC2, CALCOCO2, RAB18, PTDSS1, RUVBL2, TCP1, MBNL1, RARS1, SNU13, PSMG1, GNB1, S100A8, PQBP1, EIF3G, FN1, HMGN2, VCP, BLVRA, MCM5, AP3B1, SUPV3L1, KIAA1586, PRPF40A, PSMD2, RPL12, RO60, LHFPL2, SRSF3, OAS3, S100A10, RPS4X, FBL, FCGBP, RPS3, UBA1, CHMP4B, BKGD, RPL21, CCT8, HACD3, MDH1, GAPDH, NUDT21, YWHAE, AGT, ALDH1A3, HELZ, KRT9, RAB3B, PPP1R3A, HLA-A, CRABP2, ANXA3, USP39, IST1, UACA, SNRNP70, ENAH, NCKAP1, GOLGB1, PSMD13, APEH, HSPA5, MANF, OSTF1, CALML5, AGR2, RPLP1, RPL18, FAU, ALOXE3, YARS2, VPS13C, TRA2A, HMGB2, VAPB, CDC5L, GDA, OAT, RPL23A, FAM120A, ERP29, VARS1, KRT40, KRT76, ARPC4, UBQLN1, DSC3, GC, AHCY, TMOD3, POTEE, PPP1CA, ACTN3, AGMAT, ACIN1, RPLP2, SSRP1, SEC61A1, RTRAF, LUC7L3, S100A11, AFAP1L1, SPATS2, VIRMA, NUDC, DNAJA2, PACSIN2, ACTN2, RPL24, TJP1, PSMA1, SERPINH1, YWHAZ, SNW1, RAB8A, DERL2, PDLIM1, SMARCE1, HP1BP3, MYO18A, HCFC1, TAF15, EIF4E, FLG, TES, STT3A, TMEM43, LSM2, GBA1, MYH6, KTN1, PKP2, SEC24D, ATP1B1, SPINK5, LRCH3, RPL7, NAT10, PCK2, XRN2, KRT34, RDH11, CLIP2, STRN3, GLRX3, EDC4, SLC35E1, ATP6V1B2, DTD1, ASCC3, TNPO3, URB1, GGCT, CMAS, RBM26, SART3, YBX3, EIF2B4, TBCA, RACK1, BLMH, DKC1, RANGAP1, MYH14, RPL35A, HP, SUMO2, LRRFIP2, OSBPL11, RRBP1, ACSS3, YTHDF3, MDH2, UBR4, PELO, ECH1, KLC2, RAB6A, DHX9, TIA1, PTGES3, YBX1, ACOT9, TOPBP1, SERPINB4, GFM1, NRAP, SF3A2, ELOVL1, PITPNB, PRMT5, SSR3, H1-10, NARS1, TXNDC17, NSFL1C, PYGB, PPIB, MAP4, AFDN, RDX, GRK2, CCDC86, NUP214, BCLAF1, AGL, FLNB, PRMT3, IMPA1, DUSP9, CLIP1, MED19, AK2, XPO1, NPM3, ADAR, DDOST, SRRT, PIN1, PURB, SUGP2, PLCD1, PSMC6, ELAVL1, ACSL4, YTHDF1, ALDH1A1, CTSA, GM2A, RPS17, CNOT1, TRUB1, DDX17, SHTN1, MTAP, CASK, EIF4B, UPF3B, HNRNPA1, LSM14A, EEF1G, SCCPDH, SERPINA3, A2M, SLC2A1, THRAP3, SEC16A, HSD17B12, EGLN1, TAGLN2, HNRNPH2, HSPA8, ALDOC, ZNF598, DHX57, ESYT1, ILF2, RAB7A, ACADSB, RPL19, DTX3L, CYFIP1, NONO, EIF6, LGALS3BP, H2BC18, CRB1, PRRC2C, ENO3, GNG12, RAN, LMNA, AP1M1, RNF31, SEC31A, UGDH, DDB1, TRA2B, YIF1A, KDM2A, PRPF8, ARCN1, OSBPL9, DDAH1, PLA2G4E, JAGN1, ARPC1A, ATP6V0A1, CAD, DTYMK, TPM4, TLN2, APOH, MADD, OSTC, KRT71, RABGAP1L, ATAD3A, GSPT2, TFCP2, SDR9C7, SPTBN2, GLG1, GRHPR, PGM1, ETFB, RAB2A, PALLD, CYCS, SNRPF, SEC14L1, ACOT7, G3BP2, C1QBP, FLG2, RBMXL2, TNPO1, LSM7, STAM, IGF2R, HNRNPR, ATP5F1B, ERO1A, ATP6V1E1, MIA3, EXOSC3, ACSL3, UNC45A, PDCD6IP, YWHAB, DDX42, BCAS2, HNRNPA2B1, ACAD9, AIFM1, NSDHL, CNOT12, EIF5, PPIG, KRT5, KLK10, VAPA, SGCE, PRPF6, BZW1, S100A16, ERP44, PRDX3, SEMG1, VAT1, APPL1, CAPG, ACTR3, DDX6, HSPB1, TBCB, EMG1, MPDU1, CTNNBL1, EVPL, NME1, KNDC1, DOCK8, RPS11, IDH1, PIK3CG, SCFD1, AKR1C2, SCYL1, TM9SF4, ACTBL2, MPST, NDUFA13, HRNR, CTSV, CLIC1, PIR, TRIP4, TXNRD1, RPL7A, SELENBP1, RC3H2, RPS15A, HPX, COPE, H4C1, PLEC, ADIPOQ, FXR1, TMPO, IDH2, MYCBP2, CYP51A1, RPS27L, DHCR24, PSMC3, ADSS2, SRSF11, DYNC1I2, PNN, LCN2, HACD2, MYDGF, NDUFA11, ARPC2, PCBP1, HACL2, CSTB, RBBP4, PTCD3, ISL1, EIF3C, SMARCC1, YWHAH, TUBB, CLPX, AHSA1, SKIC8, PREB, SLTM, TXN2, EPB41L2, RAB14, GEMIN5, SRSF2, PCYOX1, PLBD1, DSG1, COPB2, HADHA, SQSTM1, LRPPRC, SNRPA, RPL29, CROCC2, CAPN7, MELTF, EBNA1BP2, NEU2, RPS8, GANAB, EIF3I, ABHD10, NUP205, DIS3, DSG2, STAT1, RBM12, PLCG1, POM121L2, RUVBL1, RPS27A, DIAPH1, HNRNPM, CRKL, GSTP1, SEPTIN7, SERPINB7, DDX23, AAAS, SLC25A5, SERPINB3, IDH3A, UBAP2L, PDCD6, TMEM205, CBX5, NPEPPS, CEPT1, HM13, RPL27, PYGL, GPI, SNRPC, CCNK, PUM2, PNP, SLC25A11, UPF1, BPIFA1, COX7A2, FOCAD, RPS27, HADHB, MGST1, CREG1, LAMP1, S100A9, CENPV, ERAP1, SOAT1, RPS26, CKAP5, SRSF1, PHB2, NCCRP1, LIN28B, SNRPE, HNRNPH3, CCS, MSI1, ACP7, MYBBP1A, BPIFA2, CNBP, CORO1A, SEC23B, MAPK1, RBM25, MCRIP1, SMG5, SUPT16H, SEC22B, PPFIA1, SRSF5, FABP5, SERBP1, TCOF1, AHNAK, PAK2, VTN, RBM39, PTGR1, SRPRA, BCAP31, CORO7, SSR1, ELP1, KRT79, METAP1, YWHAG, DCP1B, SLPI, HYOU1, CALD1, SYNCRIP, DCTN2, ATP12A, NAMPT, SPRR2A, EXOC1, AP1B1, ERH, MAP1B, MTREX, TTC34, INPP1, VPS35, MAP3K7, KRT23, PDIA3, SETD3, NOLC1, ARPC1B, ARG2, ARHGAP35, ZC3H7B, PRDX4, VPS16, EXOC8, ADH5, PRKACA, LIN7C, PPIL3, PRKDC, RPLP0, KRT73, ACTN4, MAT2A, HDGF, PSAP, TGM1, PNMA3, MTCH2, TMEM109, UPF2, ACTG1, ATP6V1A, DERPC, DDX20, NPLOC4, ATP2A2, MAPRE1, SCD, DNAJA1, TXNDC5, HMGCS1, RPS9, TLN1, KRT6A, SEMG2, DDX1, DCTN3, ZNFX1, DNAJC2, TPM1, CDV3, LTF, ATP5F1A, KRT28, NCOA5, APOD, PSMA7, AIMP1, ROCK2, CIRBP, FLNC, GRSF1, ALDOA, PRSS1, ACLY, CKAP2, SPTAN1, PSMD6, DNAJB11, THOC6, KHDRBS1, CPNE9, HNRNPUL1, CTNNB1, CSDE1, LSG1, SELENOI, HTT, MOGS, FUBP1, PHLDB2, LASP1, TNS1, ILF3, ELOVL5, PRPH, HINT2, HMGN1, APOA1, EDF1, DNAJB1, HSD17B4, CLASP2, GLUD1, DHCR7, VASP, LSM12, AIP, UFM1, KNTC1, EHD1, SEC23A, UTRN, CEP131, KRT74, CARM1, TSLIG3A, SORD, SLIRP, CST6, H2AC21, FLII, KLK6, HNRNPH1, IARS1, SEPTIN2, ACTB, ATP1A1, DDX46, PDLIM5, CACYBP, FERMT2, HNRNPA1L2, NHERF1, PRPF3, TMX2, ZCCHC3, LGALS3, ATXN10, SF3B2, PRDX2, SMG1, FAHD1, PRXL2A, PDPR, TGM3, EPHX3, SPECC1L, PPIH, KIF13B, PRDX1, RTCB, HNRNPK, MTCH1, PSPC1, STS, KRT19, CRMP1, TUBAL3, TRAF2, HSP90B1, SUPT5H, RPSA, CPSF1, ATP13A1, PKP3, AK1, A1CF, ELMOD2, RPS6KA3, SNRPA1, HAL, CSK, CAP2, LARP4B, SUB1, AARS2, CIP2A, ADISSP, GYS1, CP, SCAMP3, HIGD1A, VPS36, CPSF7, TALDO1, SAFB2, MYH1, CDK1, SAR1A, SKIC2, GART, SPCS3, ACTA1, DYNLT1, HSPA4, EIF3J, M6PR, MYH2, PUM1, KRT6C, ANKHD1, TPR, KNG1, H1-1, RBM4, KRT86, PZP, EXOSC10, PRRC2B, RPL35, DHX36, VPS4B, SERPINB2, LRRC59, SYAP1, DUSP3, KRT35, TUBB3, ABCE1, SRRM1, RPL23, PPP1CC, DDX5, SH3RF3, OTUB1, KRT31, ACO2, PSMC5, DUSP14, EIF1AX, DEGS1, TMEM33, KRT4, NOL11, CCAR2, CGN, AHSG, IL36RN, PKP1, HUWE1, SLC25A3, AFG3L2, CLTC, MOV10, ACAA2, ZC3H18, ARAF, MTDH, DLST, LSM3, PABPC4, PSAT1, HNRNPD, MCM2, DCD, CCT5, SF3A1, B2M, ATL3, RCC2, KRT32, DAZAP1, CPSF3, NAGK, HELZ2, TRIM56, NUCB2, IMPA2, TPM2, MCM7, RNF214, RALY, TM9SF2, PA2G4, FGG, TUFM, NACA, H1-0, CPNE1, FDFT1, TM9SF3, SMARCC2, SOD2, SNX1, LACRT, PTPN23, FKBP1A, HSPH1, EGFR, SRSF10, H1-3, PRSS3, SF3B1, ASNS, TOLLIP, TNS3, PNPT1, KRT24, RPL26, AKR1A1, COX5B, ARF6, USP10, MTPN, GTPBP1, TJP2, DMBT1, KRT1, ANXA4, PDAP1, EZR, NCEH1, TDRD15, TMED5, IVL, PRP4K, KRT38, GRPEL1, TACC3, APMAP, RRM1, TRIM26, RPS10, EIF4ENIF1, ATP1B3, NASP, DDX47, DARS1, SEPTIN9, STOML2, CTTN, MYO6, APOB, TTLL12, TPP1, VPS26A, PDIA6, TST, RPL8, FGA, SRPRB, PSMC1, MPO, PSAPL1, USP14, NAP1L1, PARP12, STAU2, UBXN4, DOCK7, MTTP, LIMS1, HSPA4L, PSMB3, GCN1, CELF1, APRT, NSUN2, LGALS7, SERPINB12, CDH2, ALOX12B, DNM1L, KRT2, RNPS1, EPPK1, GSN, FEN1, ATG3, CDC37, EEF1D, RPS15, DCP1A, ARHGEF40, LCLAT1, PGK1, SERPINB1, PAK4, EDC3, PGAM4, IDI1, NAPA, SLC25A13, NMT1, RPL31, KRT7, NCBP1, AGO1, CCDC124, TXN, SCGB1D1, AP2A1, SRSF6, LY6G6C, DLD, LPCAT3, KRT33B, ATP5MG, DCXR, CRELD2, KRT17, DHX16, CMPK1, SMS, TBL3, SRP68, SNX9, TWF1, DYNLL1, JUP, G3BP1, KPRP, CST1, IFT25, PRPF19, PSMA5, RPS3A, HSPE1, SNTB1, CAT, PRPS1, AHCYL2, LETM1, PPIF, LTA4H, IMMT, HBA1, TRAP1, HDLBP, DNMT1, KRT33A, CHCHD3, NPC2, SMN1, WDR1, CAMSAP3, DNAJA3, LDHB, SCGB2A1, EML4, CYB561D2, CBX3, PDCD10, ADGRG4, DDX21, DDX27, EIF3M, LCN1, RPL22, CDHR3, ARHGAP5, MARF1, PPIA, NADK2, WDR77, CTPS2, MCCC1, UBE2N, ELANE, ETFA, VSIG8, PAICS, ACSF2, SNRNP40, SLC67A1, CTSG, SAFB, FASN, EEF1E1, KPLCE, GTF2I, TIAL1, HEXB, RPL30, RPS13, CFL1, FMR1, ARPC3, EPRS1, CAPZA2, RPS20

Column: media-2.xlsx-gRNA_vs_Scr_24H-Gene
Caption: and thus was comprised of proteins with a t-test statistic of >2.78 (Figure 2A, **Supplementary Table 2**)
Genes (1976): RSL1D1, KIF21A, CASK, GLUL, MCTS1, AFDN, EIF6, VCL, AP1G1, RNH1, ATP2A2, POLDIP3, DBNL, ACTR2, RPL9, GARS1, PREP, ARG1, MT-CO2, UMPS, RBBP4, UBE2N, SDR9C7, NDUFB5, SEC22B, RPS4X, GRPEL1, COG2, CAST, DHX15, STS, RARS1, DDOST, THOC2, CDH16, DDX6, MYL6, KRT6C, SLC1A5, HMGN1, DSTN, ANKRD28, HADHB, SMS, CCT4, SH3RF3, CSNK1A1, IQGAP2, PDE4DIP, KLK10, SEC24D, DDRGK1, M6PR, MACF1, SCFD1, AGMAT, TPI1, BTF3, S100A10, HNMT, TPM2, SSBP1, DNAJA1, CSE1L, CTSA, TCAF1, GIGYF2, ARHGAP1, SLC25A11, PFN1, SMR3B, NDUFV2, ANXA1, NSUN2, ERH, SMARCC1, PABPC1L2A, YIPF5, NDUFA13, BOLA3, CRYAB, RNF214, SF3B1, DRG1, ATP5MG, SEC61B, STIP1, DDX42, IMPA2, HIGD1A, CSK, PSMD8, DHX30, FADS2, ACTC1, PPIG, CCT8, KIAA1586, RO60, EIF4E, ALYREF, FGA, CLUH, CSDE1, S100A8, CTTN, TRAP1, RRP12, DIS3, MPO, LACRT, UQCRC1, S100A7, XRN1, ACAP2, PAK4, RAD50, RC3H2, IDI1, PSMD3, NMT1, SERPINH1, KIF5C, PDLIM7, SERPINB5, EBNA1BP2, PRDX1, TNS3, DNAJB1, LONP1, DCP2, MPDU1, S100A9, TOMM40, TMEM43, NSFL1C, PUF60, SEC24A, ARF4, NAP1L1, TXN2, KNDC1, ILF3, MATR3, RPIA, CORO1A, TGM2, CDA, FUBP1, NLRX1, GAPDH, CYGB, NME1, RPL31, RAB24, OTUD4, CST6, SEPTIN9, SERPINB4, NUTF2, NUP35, WNT1, PMM2, ADIPOQ, UTRN, KARS1, AKR1C3, PLEKHA5, IGF2R, VPS13C, RPSA, LCP1, THRAP3, KIF2C, CDK1, VCP, SNU13, PSMB1, TRMT112, EIF4G3, UPF2, LNPK, BPIFB1, ALDH1A1, SLC35B2, NAGK, NDUFS1, TXNDC5, LETM1, LARP4, ARF6, RPL6, ACTR3, ARPC4, SNRPB2, HNRNPC, GCN1, VDAC3, MANF, NCAPH, PHLDB2, ZMPSTE24, ELMOD2, TPR, AMPD2, RPS20, EIF3M, TMEM214, SACK1H, GPI, JAGN1, COPB2, CSPP1, H1-10, SERPINA1, MIF, MAOB, PSAT1, PRRC2B, AHCY, CCDC86, SLC25A3, PDCD6, MTCH1, LAMP1, TWNK, NSF, ZNF598, HDLBP, PCCA, OTUB1, MYO18A, NUDC, CANX, PLOD1, ADAR, MDH1, HSPA9, TUBB3, DSG1, PIN1, TPP2, HM13, SART1, GGCT, LMNA, VTA1, CATSPERD, ACSL3, URB1, ACADSB, YWHAG, RPS6KA3, MYO6, RDX, CPNE1, KRT13, CSTF3, GSPT1, PYGB, UCHL1, KLHDC8A, RBM8A, UAP1L1, PSMB5, GEMIN5, XPO1, CP, GRSF1, PDPR, ACACA, EPPK1, CALML3, SOAT1, DCP1B, PIR, CSTA, SRI, GTPBP1, EPS15L1, TIA1, PSMG1, TJP2, SPCS2, NAP1L4, SMG1, CHERP, PSMB6, CPOX, PUM2, SNX1, HINT1, LSG1, TMPO, OPRPN, TRIM29, NAPA, DDX17, CALR, TRIM56, MRPL40, ERP44, PRP4K, ADD1, FMR1, KRT31, TTF2, ACAT1, EZR, EIF2S1, EIF3C, CBX5, HMGB2, OLA1, NOLC1, FN1, TMSB10, YARS1, DNAJA3, KRT83, MAP1B, FABP5, DLST, PIGU, DNAJC7, HSD17B11, PPFIA1, COPG1, TTLL12, PNPT1, ACOT7, MCM3, LDHA, AHNAK, TOP3A, NDUFS3, FARSA, CALD1, CSTB, PQBP1, RDH12, RPS17, GMPS, ZC3H7B, PAK2, CRELD2, PSMA6, NUP214, PPFIBP2, CRNN, AP1S1, LMAN1, PDHB, SPRR2D, HSPA8, ALDOA, TM9SF4, RPS5, SCCPDH, ATL2, TXLNG, PSMA5, UBE4B, TUBB8B, HNRNPR, POLDIP2, DSG2, TUBA4A, PMPCA, DMRT1, HDAC2, CYC1, VPS4A, NPEPPS, GLS, HSP90B1, SACM1L, MDH2, TXN, KRT74, HEXB, VIL1, POM121L2, EIF2AK2, FABP1, KIF1C, KIF13B, CCAR2, EPS8L2, ATXN2L, SRP9, DYNLRB1, SERPINB7, RCC2, PRSS3, AGFG1, LY6G6C, ASPH, CCS, EIF5B, CALML5, TGM3, BZW2, PRKAR1A, SPCS3, GEMIN4, RAB3B, GLUD1, UBQLN1, RPS10, ABCE1, NUP155, KRT72, COPA, SELENOI, DSC3, PSMD11, G6PD, GBA1, PLS3, LCN2, ATP1A1, SFN, CMPK1, PSMF1, ALDH3A2, RPS13, TREX2, FDPS, NUP210, COASY, RBMX, DARS1, RPL12, KRT25, A1CF, MYH2, PDCD5, RPL7A, SRSF4, GAPVD1, SNTB1, SRP72, ZC3H15, MYH6, EPHX3, RBM25, KNTC1, SLC16A3, PFDN1, MRPS17, SETD3, HLA-A, GOLGB1, ADGRG4, CST4, PEBP1, H1-3, RPL15, KHSRP, DCD, C1QBP, AHCYL2, FEN1, XYLB, YWHAB, FERMT2, SCGB2A1, UACA, SMG8, SBSN, LGALS3, MYH14, SHROOM4, RPL7, VTN, XRCC5, ACTN4, SPECC1L, ARPC1B, TRUB1, ALOXE3, MARF1, MED14, HSPBP1, CNOT3, AHSA1, KIF5B, SRPRA, H2BC18, NUP205, TUBB, RPL5, CASP14, IGF2BP2, NNT, CWC15, ARHGAP5, PRPF6, DSP, GALK1, SNRPC, CAPN7, IDH2, PSPC1, ENO1, CNOT1, PDLIM1, KLC2, FXR1, VPS36, HBB, PCNA, COG3, NFX1, MAGOH, G6PC3, VPS4B, NUDT21, ACAA2, PCMT1, FLNC, RPS15, RPLP1, ACP1, EI24, GSN, ADSL, MCM7, SRSF5, HDAC6, RANGAP1, RPL37A, COL1A2, ACOT9, SRSF10, PPP1CB, ABCD3, S100A2, RPL18, LSM3, ATAD3A, GTF2I, HSDL2, LSM2, DYNC1H1, PPIB, GIGYF1, RAB43, CFAP99, TRIM26, SEMG2, PTGR1, IMMT, HBA1, MRPL16, ANXA2, EIF1, LRRC47, STMN1, PSAP, ACAA1, CNOT2, CTSV, NUP107, DDX39A, CHORDC1, HP1BP3, DYNC1I2, GNB1, APRT, HSP90AB1, PFDN2, ATP5MF, PDCD10, RBM6, PHB2, SMC4, SUGT1, HNRNPAB, SKIC3, ATP5F1C, HSPD1, KRT39, ZC3H7A, ECPAS, SAFB2, ATXN2, GYS1, LARP1, SELENBP1, MGST1, CCNB1, NQO1, CAPZB, MAP3K7, ASCC3, KPLCE, JCHAIN, ARIH1, VKORC1L1, CKM, SNRPD3, LSM14A, H4C1, DPYSL2, CNBP, PHB1, TMED2, TMED10, ATP2B1, RPS23, RBM47, AMY1A, VDAC2, NPC2, MT-ATP6, OSBP, PRMT3, SPRR1B, CCT5, RACK1, CCT3, PSAPL1, HNRNPF, SEPTIN11, AIMP1, BCAS2, SSRP1, RPL4, MYH10, GGH, ROCK1, RAC1, HGS, SESN2, PLD3, MT-ND1, KRT80, TPM3, CTSH, PSMA3, TM9SF2, ATP5F1B, EIF3L, GNL1, SRRM1, UQCR10, NPR2, KRT36, NUP93, KRT28, PURB, RAB7A, DEK, DMBT1, MBOAT7, EPB41L2, LUC7L2, TMED9, ELOVL5, HSD17B12, HEPHL1, PDIA4, NIPSNAP1, SLC35E1, TJP1, ACAT2, CCDC158, PSMB3, CRB1, MAP4, RPA1, ADISSP, HNRNPM, OAT, SCGB1D2, FLNA, ST13, POTEE, TM9SF3, EIF3E, SEPTIN2, TOP3B, SEC63, COX5B, AFG3L2, MYO1B, KRT84, LPP, KRT76, COPE, PUS1, RRM1, EIF2S2, NCAPD2, S100A16, KRT33A, SLC25A6, NUP133, UBA1, SF3A2, OXSR1, HSD17B4, CHMP4B, DBI, MSMO1, CYB561D2, PURA, IL36RN, SEC13, PSMC6, FIP1L1, RPL22, ACTN1, RHBDD2, AP2A1, ATP6V0D1, DERPC, ELP1, APEX1, PIK3R4, ATXN10, PRSS1, LMNB1, SNX5, PRRC2C, AP1B1, PABPN1, SARNP, HNRNPA1L2, ARAF, RAB3GAP1, TAX1BP1, RPL8, ALOX12B, NCKAP1, TNPO1, HNRNPUL2, SLC7A5, RPS26, CAPRIN1, PNN, EEF1A1, HUWE1, G3BP2, MT-ND4, NIN, DDX46, ATP6V1H, CTNND1, TXNL1, PELO, NFKB1, STT3B, UBE2K, YARS2, RDH11, ACTN2, ELAVL1, MARS1, PRKDC, PTDSS1, FBL, RPS24, CSTF2, SNRPB, ACLY, GSTP1, MCCC2, DECR1, CTPS1, BCAP31, RAB3D, UBAP2L, DIP2B, LAMC1, MLEC, PSMA7, CDC5L, RBMS1, HMGN2, DDX39B, GOLT1B, ATP5PB, CLPX, MAPRE1, PSMA1, HNRNPA0, FBLL1, PSMC2, ERP29, ATG3, IGF2BP3, VASP, TXNRD1, SNRNP200, H3C1, MTREX, ATIC, PABPC4, APOBEC3F, PTPRA, ERLIN2, MYL11, PKM, EFL1, AARS1, SRC, APPL1, SF3B6, SF3B3, SF3A1, MED19, EIF4H, RPL23A, AHSG, CTSD, CCT6A, VKORC1, DAZAP1, PRRC2A, TUBB6, CNOT9, HNRNPH3, DDX1, H1-5, TCOF1, WDR77, U2SURP, AGR2, RPS16, NSDHL, WNK1, STRN3, SEC24C, SHTN1, PSMD10, XRCC6, HBS1L, NIBAN2, TPD52L2, EXOC8, EIF4G2, SOD2, ACIN1, FAM120A, SHMT1, IDH1, SURF4, ENO3, ALDH1B1, STEAP4, ARHGAP35, MAL2, CIP2A, LSM12, KRT32, HNRNPH1, YIF1B, DNAJC13, PPP1R3A, SND1, NFXL1, IDH3A, UBXN1, GSTO1, CDV3, GLO1, PRPF40A, AKAP13, CD2AP, RPL14, DLD, VIRMA, CAGE1, CMAS, POR, SNRNP70, GC, PPP6C, LRCH3, AKAP8L, PLA2G4E, CNOT12, SNRPA, RAB6A, SEMG1, EPRS1, TUBB2A, TFRC, RPS9, GLB1, EFTUD2, COX5A, RBM14, SORBS3, DYNLL1, PDIA3, RPN1, ATP5ME, ABCF2, PSMD2, RPL26, TIMM44, RPS27, MCM2, EIF4A3, NEDD4L, CORO1B, MCCC1, LARS1, DOCK7, EXOSC10, CKAP2, COPS3, MTAP, ECI1, GPD2, H1-0, HNRNPD, GNG12, RBM39, GRK2, SMG6, ACP7, RANBP1, ADSS2, CREG1, SQSTM1, U2AF1L4, SLC25A5, AZGP1, ACTA1, CPSF6, TPRG1, TST, CYP51A1, ARPC3, NLE1, KRT10, KRT16, LSM5, SERPINB3, TOM1, AGPS, HACL2, GLOD4, SLC67A1, RCC1, DAD1, KRT71, BLOC1S2, CSRP1, PUM1, NACA, FAU, HRNR, PTBP3, ZC3H18, DHRS7, SHFL, HINT2, PIK3CG, ARHGEF1, ETFB, PEG10, NOP58, SYPL1, STOML2, LSM4, RPL27, PON2, LMO7, PTBP1, SF3B2, ZNFX1, CKAP5, RPL13A, PLA2G4B, S100P, NUCLEOLIN, IARS1, CCDC47, DKC1, DBN1, NONO, KRT24, RCN2, VAC14, RPS27L, RPL10A, CKMT1A, CTSG, MTPN, JUP, PARP14, LRRC15, IVL, SEPTIN10, KPNA2, NUDT5, ACSL4, NPM3, TUBB4B, FASTKD2, FXR2, IQGAP1, ATP6V1E1, RHOC, GDI1, STAU2, SPTBN2, PAICS, KRT1, PRKACA, ELP3, MGST2, HSPB1, SFPQ, SRSF11, RHOA, RUVBL2, ACSS3, MTCH2, NEU2, MYH9, RPL3, AHCYL1, ERC1, EIF3D, YWHAZ, TMEM165, TDRD15, DCTN3, ALDH9A1, STAM, CLIP2, PSMC4, S100A14, TMEM33, KLK7, APOA1, USO1, GORASP2, GANAB, PGAM4, FCGBP, PHGDH, CNN3, ANKHD1, RPS12, ECHS1, PYCR2, STAT1, DTD1, MSI2, BPNT1, ARHGDIA, HARS1, SLC25A10, TIAL1, SLPI, PRKRA, TOP2A, ACADM, CENPV, HSD17B10, SCAMP3, RAB10, CDK2, SUB1, KRT82, RBM12B, LSM14B, EIF3B, IMPA1, KRT79, ECM1, LAMB4, ALB, EDC3, P4HB, TIMM13, MYH4, TNPO3, ZG16B, SNRPA1, STX7, RPL30, GOLGA4, MTHFD1, CKAP4, CAPN1, IPO5, CAPZA2, UGDH, INPP1, KEAP1, ANXA4, COX4I1, TDRD3, WDR1, RPS6, POF1B, RBM4, ACOX1, SRRT, SNRPD1, PLEC, LTA4H, WDR12, OSBPL9, UBAP2, AP3D1, EIF4A1, EGLN1, CTSB, SCYL1, BPIFA1, TFAM, SERBP1, ATP6V1A, AP3M1, ARPC2, GOT2, DCTN1, PCYOX1, NPM1, PDIA6, CDC42, RPL24, KRT5, ERAP1, FNDC3B, DCP1A, ZCCHC3, PA2G4, SEC61A1, NDUFA8, CPNE2, PKP1, TMEM263, LRRFIP2, EIF3J, AKAP1, H1-4, PSMC1, EDF1, ALAD, ARCN1, CCT2, LDHB, EVPL, GDA, PHOX2B, PDCD11, PPP1R12A, PYCR1, LASP1, ZW10, SOD1, KRT18, TMX2, ATP5F1A, KRT14, AKR1C1, PSMD14, RTCB, HSPE1, PKN2, SMN1, SPRR2A, MCM6, DUSP9, KRT15, DHX16, PNP, IST1, ARG2, TPM4, TGM5, DDX21, ENAH, SNRPF, PMPCB, RPS18, EIF3F, AIMP2, NAMPT, LRRC59, HECTD1, CDK5RAP3, G3BP1, EML4, SRP68, LSM7, HSPA6, CTNNB1, BAG2, RAB1B, CYCS, KIF2A, PAFAH1B2, RPS2, RPL35A, ARL1, LGALS7, PLIN2, SRSF6, ATL3, CRKL, MCM5, FLG2, HAL, VAPA, RAB5C, SRSF1, RPS3, HNRNPU, EHD1, EIF2A, CIRBP, CAT, RPN2, FKBP11, SH3GL1, TRAM1, CLTC, MYBBP1A, EIF4ENIF1, CIAPIN1, EEF1B2, RPLP2, BKGD, DUSP3, EEF1D, DHCR7, PPIA, AAAS, ANXA6, IMPDH2, TKT, BRPF1, CST1, RNASE7, PRDX3, TPT1, GRHPR, SAFB, KRT33B, VDAC1, LAP3, ACSF2, AIFM1, VAPB, MAP1S, TGM1, SERPINA3, PLBD1, TCN1, EIF3H, TAF15, IGF2BP1, GDPD3, AK1, DHH, SLC3A2, PFKM, BLMH, TUT7, HNRNPH2, USP9X, TMX1, AIP, RPL35, CENPE, BSG, CYB5R3, RABGAP1L, PRDX2, PTGES3, RASAL3, TCERG1, RAB18, USP10, HSPA5, ETFA, KRT81, SMC3, SKIC2, COL6A3, KRT6A, FUBP3, CGN, KRT23, EXOSC3, PPP1CC, UBR4, NCKAP5L, GK, RBBP7, USP39, TRIM25, TMEM106B, TUFM, KRT35, YTHDF3, HTT, TMEM205, SEC31A, LCLAT1, VBP1, HSP90AA1, CLIC1, KPRP, CRMP1, TMED4, A2M, TBK1, FARSB, OSBPL8, GNL3, FASN, TMED7, LCN1, ACTB, DDX20, DNAJA2, SNW1, ANXA11, NUP160, SUCLG1, LORICRIN, PTPN23, RPL17, UBXN4, TCP1, IARS2, DDX23, CTSC, ANXA5, PGM1, NME2, NCBP1, MCM4, MAT2A, TANGO6, VPS35, EEF2, HYOU1, SNX9, PPFIA4, RPL28, METAP1, PIGR, CIT, NEDD4, EIF2D, RPS29, PRR4, YTHDF1, YIF1A, LRRC40, ZC3HAV1L, SF1, EIF4G1, SEH1L, NEK9, SEC16A, LGALSL, TRIM28, UQCRC2, AP1M1, FLNB, ABHD10, SRSF2, TOLLIP, DHX57, ATP5PO, NOP56, AGO2, MOV10, NDRG2, AKR1C2, SGCE, LPCAT3, MADD, EIF2B4, FUS, CEP131, AARSD1, LYPLA1, SSB, FDFT1, PDHA1, SERPINB2, GPNMB, MOGS, DHX36, SPTBN1, RPL36AL, NASP, RPS11, RAB8A, KRT17, CKB, ADH5, FADS1, SUPV3L1, HACD2, USP24, TAGLN2, FLII, TOMM34, U2AF2, STT3A, CNDP2, HNRNPA3, NUGGC, RPS14, CNPY2, ASAH1, RPS15A, PACSIN2, AKR1A1, DTX3L, NCOA5, GOT1, H1-1, HNRNPA1, CDHR3, PZP, ANXA7, RSU1, SFXN1, MPST, ARFGAP2, CPSF3, PRMT5, RAN, SSR3, FAHD1, GLRX3, CFL1, SKIC8, UPF3B, SMC1A, LBR, PTPN11, TXLNA, RAB13, PRDX5, APEH, H2AC21, KHDRBS1, LIN7C, NOP2, RAB1A, PPA1, FGB, LMAN2, RPL29, ZYX, CAMK2D, CLASP2, GDI2, NUFIP2, CARHSP1, PSMC3, RBMXL2, B2M, PCBP2, ARPC1A, PRKAR2A, EBP, CORO1C, CTNNA1, RANBP2, UPF1, ACTN3, KRT9, RAB2A, YWHAE, IDE, DERL1, LUC7L3, HLA-DRA, DNM2, SLC75A1, LARP4B, SLC39A14, ASPRV1, GFM1, SRSF9, CELF1, PREB, MEX3D, RPL10, KPNA3, TRIP10, LIMS1, COL1A1, CLU, ESYT1, DPP3, KRT3, TRA2B, YTHDC2, PDAP1, AARS2, RRM2, ZNF326, COPZ1, CPA4, AGO1, DUSP14, IPO7, C3, DIAPH1, USP5, MTDH, COPB1, PDLIM5, EXOC1, EDC4, DNAJB11, TES, KRT8, AP3B1, KRT75, NEDD8, UBE2V1, SLC2A1, CLINT1, PLCG1, ANXA3, TMEM167A, YWHAQ, TECR, GM2A, MYH1, GFPT1, GLG1, DYNC1LI1, FH, FAF2, SEPTIN7, NCAPG, NXF1, ACAD9, PLAA, TMED5, KTN1, HELZ2, TLN1, HNRNPK, STAU1, RBM12, DHX9, KRT4, SCGB2A2, CBX3, TSFM, FKBP4, RPL19, PFKL, ALDH18A1, TMPPE, PKP2, NHERF1, SPRR2F, NHLRC2, SERPINB12, ZC3HAV1, PRPF19, TMEM115, SON, LYZ, SERPINA12, PABPC1, SUPT16H, SUCLA2, VWA8, EIF5, LUC7L, CLTA, USP14, APOD, SART3, PPIH, SLC16A1, SPTLC1, PRXL2A, NCCRP1, QARS1, ILF2, METAP2, GNB2, TARDBP, NCEH1, PRKD3, FKBP8, CAP1, PRDX4, PARP9, SHMT2, HELZ, DHCR24, HPX, EMG1, OSTC, CAD, GBF1, IPO4, KRT78, CALCOCO2, ALDH2, KDM2A, CDSN, SNRPD2, TUBAL3, PSMD12, EGFR, EIF3I, TF, EIF2S3, SORD, RTN4, HDGF, PTCD3, SERPINB1, SNRPE, HMOX1, ATP13A1, TOP1, ACO2, CTPS2, AGMO, NADK2, SF3A3, ETF1, ABCF1, APOB, KRT73, HNRNPUL1, PPP2R1A, NDC1, CST3, KRT6B, TPD52, RUVBL1, YOD1, CAP2, HSPA4, SAR1A, FLG, WDR35, ARPC5, KRT34, EEA1, RPS25, CCDC124, RCE1, TRMT10C, BLVRA, UBE2L3, HMGA1, PCM1, SUMO2, FKBP1A, VARS1, TCHH, THOC6, HSPH1, ACTG1, GIPC1, NDUFA11, ALDH7A1, MKRN2, ACADVL, EWSR1, CCT7, RPS28, BCLAF1, CDH2, PALLD, RBM3, MIA3, RPL21, SASS6, KRT2, WTAP, AGL, EIF5A, EEF1E1, RPS21, TXNDC17, TLN2, NIT2, UNC45A, SEC23A, SMC2, SLTM, POLR2B, DSC1, BZW1, AK2, RAB14, RAB32, PGAM1, PSMB4, FSCN1, YTHDF2, ACP3, LSM6, FGG, STRAP, IL36G, GSR, HCFC1, SUGP2, INF2, CPSF7, FKBP3, UBE2M, ISOC1, DEGS1, HAT1, PSMC5, PCCB, RPS27A, CNOT4, RAB21, HACD3, ESD, ECH1, PSMA4, TWF1, XRN2, EIF4B, PAIP1, TMEM109, UFM1, RRBP1, VAT1, MACROH2A1, A2ML1, API5, PYGL, TMEM39A, TMEM147, UFL1, TSLIG3A, ELOVL1, TPP1, SRSF3, GART, SARS1, MAGEB2, SSR4, ME1, TYMP, KRT40, EIF3K, RFT1, ROCK2, ATP1B3, SEC11A, SYNCRIP, KRT86, GSDMA, SLC25A13, PAWR, HMGB1, MTTP, SLC37A4, SRPRB, ITGAV, QKI, RPL27A, SAMM50, GSS, ERO1A, OSBPL11, NRAP, KRT77, TRIP4, RAB8B, TTC34, CERS2, SRP14, CRABP2, NOB1, RPS3A, MVK, PSMB7, TM9SF1, CHCHD3, YWHAH, MAPK1, TOPBP1, NUBPL, RPLP0, MT-ND5, STAM2, ZNF207, CAND1, HNRNPDL, DTYMK, PITPNB, C8orf33, ARHGEF40, YBX1, GBE1, SNX2, HP, QPCT, IGLL5, PSMD1, ZNF638, LRPPRC, ISL1, APMAP, WARS1, SRSF7, CRYZ, CAPZA1, TBCA, FOCAD, PPHLN1, EEF1G, EIF3G, KRT85, COMT, RPS7, SPATS2, RPL11, FASTKD4, HNRNPA2B1, KRT27, SPATS2L, PPIF, CNN2, AP2B1, PRPH, PSMA2, HMGCS1, CDC37, HADHA, DDX5, ASNS, RPL32, TALDO1, H1-2, RTRAF, ATP6V1B2, LHFPL2, PRDX6, MAST4, ACTR1A, TFG, LTF, COX7A2, PPIL3, ATP6V0A1, KPNB1, TBCB, KNG1, YBX3, RPL38, DERL2, PRPF3, PAFAH1B1, SGIP1, RPL13, CLIP1, NUCB2, HNRNPL, EIF1AX, PRPF38A, VPS26A, RPL18A, TUBA1C, CPNE3, SCD, DCXR, RBM26, CFAP73, AFAP1L1, RALY, PARK7, CACYBP, SYMPK, SAP18, PARP1, PATL1, CAMSAP3, RPAP3, LAMA1, PGD, PCK2, PICALM, SPTAN1, CARM1, PTPN1, S100A11, BUB3, EIF3A, YLPM1, PRMT1, ALDH1A3, PC, TRA2A, DNM1L, KRT19, SCGB1D1, FNDC3A, PDCD6IP, MTHFD1L, PGK1, PMVK, RPL23, ALKBH8, PKP3, SLIRP, DDX3X, NPLOC4, PPP1CA, MAP3K20, RPL36A, SSR1, SERPINA9, MUC5B, SYAP1, SF3B4, SRRM2, CS, CROCC2, PSMD13, TBL2, KRT7, PCBP1, MEX3A, ALOX15B, MYDGF, PSMD5, EIF4A2, TSLIG3B, PRPF8, PRPS1, WBP11, SEC23B, RNPS1, DCTN2, CBR1, RPS8, MSI1, MBNL1, OAS3, LSM1, CORO7, AIG1, DLAT, PIP, STOM, EVX2, PSMD6, PSMB2, NARS1, LIN28B, RPS19, DDB1, TFCP2, TRIM71, ANP32E
